Source: Rummagene, which extracts columns of genes from supplementary tables. Genes are given as human symbols even where the study used another organism, and not in the table's order.

Genes (621): ZNF555, FAM43A, PSD2, ZC3H8, SLC39A14, FZD7, DRC7, COL13A1, PPFIA4, ETNK1, EOLA1, CDC42EP2, C13orf46, PKD2L2, PRRT1B, TMC4, SHANK3, LGR6, ZSWIM3, SOD3, PTPRR, CNIH3, KLHDC1, SLC44A1, ZNF529, IL18, WDR35, TMPRSS11E, CDC42BPG, GTF2A1, CTNS, WDR89, CABCOCO1, TMCC3, GNAZ, FAM171A2, NFKB1, AP1S3, CTSD, HMMR, SLC25A47, TAL1, MTBP, BMPR1A, DSEL, C1QTNF1, SAMD5, RYBP, ZMAT3, EMB, MAP3K6, RND2, FAM133B, ADIPOQ, PLN, ALG10, ARHGAP29, PTK7, OAZ3, MXD3, CCDC39, CARMIL3, TP53I11, DNPH1, GPR82, SBK1, ABCC3, AGR2, TM4SF20, GPR32, MEIKIN, NXN, CD247, REST, MND1, GARIN5A, H2AX, HEYL, EPS8L1, RASGRF1, JRKL, LRRC8E, MAPK11, SNX21, MTTP, HAX1, CDH24, ZNF569, MCOLN2, LACTB2, SLC38A9, TERF1, NIBAN3, CARNMT1, RUNX2, PRRT2, PCGF5, NAA50, LOXL3, CYP2R1, LTBP3, LIN7C, DNAL1, SLC60A1, CREB1, SLC38A4, H2AC16, PLEKHA4, OIP5, TMEM106B, CEP135, KDM2B, FAAP20, CACNA2D2, ARL8A, NDUFAF8, KDR, ZNF25, APOBEC2, TTC33, CENPH, MORN2, LRIF1, TTC9, DR1, C4BPA, PRR36, TCEA3, GPR3, ITGB3, NDRG1, VWA1, ATP1A4, VASH2, ANO9, CXCR5, ZNF383, IL4I1, PRAG1, TAX1BP3, ANKDD1B, CHIC1, BMPR1B, GCSAML, ASPA, TTC22, PTPRB, ZNF770, SBSN, ZNF296, EIF1AX, MUC6, CAMK2B, UBE2C, FOXD2, CNTNAP1, SDR42E2, TBL1XR1, DNAAF11, SPATA1, TERT, CENPK, E2F5, LIMA1, ZNF300, RAB26, PET117, GCSAM, KANK2, BBS7, FAM227A, PDC, SPPL2A, FGB, SPATA2L, CBFB, TMEM33, MYT1L, DIPK2A, TNFRSF13C, SLCO4C1, GNGT2, GRAPL, ANKRD55, MINDY2, CNGA1, PCLAF, CYB5R4, GZMK, TMEM45B, CETN3, EFNB2, TGM2, SPC24, ZDHHC14, AQP3, KIF11, TNNI2, RORC, C19orf81, AOX1, OSBPL8, CKM, SLC30A10, DAB2IP, PYGM, LINGO1, TOP2A, TYW5, ARL2BP, ERI2, TMEM167A, ETFRF1, TDRD1, GCA, SREK1IP1, TUG1, ADGRB1, ZNF33B, TPX2, COL5A1, DCHS2, OTUD7B, HS3ST6, GPRC5C, TMEM220, MPHOSPH6, DSE, BYSL, STAG3, PEAR1, XKRX, RORA, SETDB2, EHD1, HRH4, PCSK4, IL2RA, NIPAL1, MEX3D, MYBL1, NECTIN2, TMEM233, FLT1, CTU1, CD164L2, CAPN9, GUCY1B1, F12, SOCS5, MMS22L, LOC128092251, TC2N, RAI1, CENPW, FCER2, CKS1B, CCNB1IP1, KBTBD3, FOXF1, GIPR, PGAP1, ELOVL7, C4orf17, C9orf85, TMEM168, LRRD1, PLA2R1, NDUFA5, SPTSSA, MAPK12, MCF2L2, BBS5, MGP, TRIM58, RFLNB, GCNT4, LRRCC1, ZBTB46, PRXL2C, POLE2, ENPP1, ZNF197, EML1, MICU3, PRNP, ZNF892, GRK4, ZNF891, ERBB2, EPHB4, HSPG2, HMGCS1, HDC, CLIC5, GATA2, CREB3L1, MEIOC, ZBTB16, SLC30A4, HLF, PKD1, RHOBTB2, SORBS1, KCNIP3, ABI3, SPOCK2, USP45, UCK1, LRRC8B, DHRS4L2, THTPA, FASLG, LPAR1, ST3GAL6, TONSL, LRRC27, CCND1, RNF144A, IMMP2L, ZNF570, CATSPERH, FAM228B, G2E3, ADAM11, PPP1CB, GDF11, COBLL1, COL4A3, ZSWIM9, JUP, DNAJC24, POLD1, SLC1A4, TMEM160, ITGA6, APLF, ARL5A, RNF141, ENHO, ARL3, GMFB, ITGAV, ACTR6, SLC22A17, IGSF3, CRYBG2, FAM133A, PLK4, SP7, CDON, TSLIG3B, FCMR, NCR3, ZAN, ZNF471, IGF1R, EXPH5, KNL1, MTA3, RABL3, C2orf69, BHLHA15, ZNF248, SSX2IP, KIF3A, SOCS4, PRSS23, CCR10, ZBTB7C, SMIM5, FZD5, CSPG4, ADCY6, CLIC4, OXCT1, THY1, EFCAB10, CCDC178, KLF8, P2RX5, NRP1, RAB27B, EFNB1, GRK5, SPC25, ZSWIM2, MYO5B, CCDC68, BRIP1, RAP1GAP, RNF39, INAFM2, MIS18BP1, COL4A4, APOLD1, DTX1, PPM1E, YEATS4, TSPAN18, GIPC2, FANCM, DBNDD1, NCKAP1, TMEM65, OPN1LW, CMTR2, PCDH7, TCN1, FBLIM1, ZNF711, SLC22A16, STOM, AKAP19, INAVA, PHYHD1, TSNAX, SERPINE3, ZNF713, SMC2, DUSP19, WFDC3, SLC35A3, ETNPPL, FER, TTYH1, KCTD16, RHBDL2, GTF2H2, CACNB3, HYCC1, LYRM7, PGBD5, TMEM82, KLHL28, ADAMTS10, RHEX, CIMAP2, SPSB4, NUSAP1, GNB5, CRIM1, RAB21, DBN1, IFT25, UBE2D1, BLOC1S6, ZC2HC1A, SUB1, CD200, EGFL8, SLC4A10, PRC1, CAPG, SYTL3, SEMA4F, MINPP1, SPMIP7, CIAO3, RRAD, EIF4E, MBTD1, TMEM81, ZNF829, DEDD2, IDO1, PTS, SLAIN1, MN1, EIF5A2, CRLS1, CD69, HABP4, PRKD2, EPOP, PLTP, SCX, HCN2, SGTB, PAQR5, ABCB1, FANCA, ST6GALNAC3, ARLN, SHCBP1, CAMKK2, HES4, SLC39A4, FCRL4, NTRK1, ABCA4, DAAM2, PLEKHA5, CMTM5, LINGO4, NALF2, TNNC2, GLS, RIOK2, TMEM150C, BACH2, XNDC1N, ZCCHC18, NR4A3, C20orf204, SLF1, ADD3, BUB1B, ZNF517, VCL, FFAR3, NUF2, TPMT, PBK, GAB1, IRAK1BP1, TMEM38B, RBL1, PRIM1, TSTD1, CLCA4, MYOG, MYEF2, VAV2, ZNF382, SYT14, SKA2, RPP38, CASD1, GIMD1, HOXB3, ZNF367, MAPK15, WDHD1, SPMIP11, FRS2, ZFHX2, CEP85L, PTPN7, TIA1, SDHAF4, TRPM4, BMERB1, IER5, ANKRD45, SLC22A4, SIKE1, TCAF2, BCL2, SAMHD1, SLC25A34, GPC4, FGFR3, SLC9A3, ANP32E, RAP1GAP2, SLC9A1, MAGI2, TJP3, CTBS, WNT2B, LILRA6, RPRD1A, TPM1, TSPEAR, PLXNA4, LZTFL1, XK, COX11, CD6, VSIG10, MNMIP1, MME, STAT5A, DPEP1, TIPE2, DNAI1, ATP4A, ADGRG3, KCTD12, ZBED5, JAM2, CCDC85B, MAMSTR, ANKRD34A, KIRREL3, LRTM2, ACSL6, ANKRD42, ADAM12, MMP11, ZFP92, MYRF, MR1, TMEM123, IGFALS, SGO2, OCIAD2, DYNC2I1, SCOC, PODXL2, SULF1, PKIA, CACNA2D4, DNAI2, ZNF260, PDGFA, TLDC2, GBX1, DHFR, PHOSPHO1, EML2, UHMK1, CDKN3, MAD2L1, TYRO3, TSPAN6, MMP9, HLTF, ZNF878, SYT3
Column: Table2.xlsx-Supp_Fig_7C-D_Baillou_et_al-Unnamed_7

Genes (1101): SYT14, RHOBTB1, OR51E1, CYTH4, BTAF1, PHC2, ZGRF1, TASL, CDH2, PALB2, DSC3, CAND2, DERL3, AKTIP, GCNT2, RPP40, ZNF16, GUCY1A1, MEIG1, OGFRL1, NXPH4, TUBD1, HDGF, ZNF630, EPS8, SELENOW, TNNI3K, EXPH5, GNAZ, CRYBB1, FAM186B, RPA3, LPCAT3, CLRN3, OSGEPL1, CREB3L2, ADGRB2, ZDHHC14, ZNF226, ZNF862, SV2B, FAM114A1, MED30, FLVCR1, PRIM2, CSAD, DNA2, SNPH, SLC44A2, MBLAC1, ABRA, PRDM4, RHBDF2, ARHGEF25, FPGT, XDH, NDC1, ZNF606, FBN1, KIAA1549L, MPL, SLC4A11, GNL3, NPC1L1, PROX1, GABRR1, ATP8A1, ZMYM5, TTC7A, TMEM44, SYNRG, SLC25A23, PCED1B, RPN2, MTHFD2, KIF1B, BICC1, ENC1, DTX1, LY9, GCNT7, LHFPL6, ERO1B, BEX4, ALG6, MYOG, VSTM5, CHAC1, JAZF1, ORMDL1, DENND4B, ELMO3, CACNA1A, ANKRD46, WASF3, SMIM5, NR6A1, RRBP1, PRXL2A, AKAP6, PDXP, DNAH11, GCKR, MMD, SFTPB, GSTM3, ADCY10, SLC50A1, ASB5, PKP2, KIAA2012, VPREB1, MYO10, STX1B, NANP, CCDC28A, TTPAL, LZTS1, TOR1B, SUCO, DDHD2, MGAT5, KCTD17, UGCG, VASH2, ACOX2, ARL4A, MCM2, BIRC5, DHODH, ARPP21, TMEM248, MCOLN2, TAFA2, EFNA3, IQCK, PCSK1, SLC2A11, ARL14EP, BCR, CD93, TBC1D12, PGM3, HIRA, NRP1, GPR52, HSBP1, CFAP20DC, RSRP1, COL27A1, AOAH, ANKRD12, SLC30A7, CHD5, SCAMP3, CNN3, PTPRD, MED26, PRSS12, SLC4A4, NUPR1, FAM110B, NLRC3, MFAP2, HECW2, IQCB1, B3GLCT, FRMPD1, THSD1, SLC39A14, EIF2AK3, TAS2R1, ZBTB8A, AMIGO2, STAP1, AVP, DUSP15, INTS2, NFXL1, CDCA7L, RASAL1, ANKRD52, GPR68, SLAMF6, HIP1, C3orf18, STK24, INTS7, MYL5, PIAS3, DOCK1, FLRT1, CHD7, TMEM59, AXIN2, CRACD, SMARCAD1, OSTN, ADAMTS6, SV2A, DUSP5, TMOD1, BNIP3L, ABHD3, TMCO4, GLCE, BTBD3, RFX4, LTB, MCFD2, STKLD1, KIAA1958, RNFT1, JADE3, LAMA3, E2F2, KIF13B, ZFP69B, DAPK1, C1orf105, BEND7, TBC1D9B, MAP1A, COBLL1, CNTROB, ZNF684, TLR9, C16orf90, PPAT, TTLL13, METTL4, IL7R, ARHGAP27, FKBP14, PIEZO2, IL27RA, FBXL12, ZNF619, TIPIN, B3GALNT2, NPLOC4, KNSTRN, DSP, MTUS2, GNPTAB, EPS8L2, SLC13A5, TRAPPC14, SACK1C, LRRN2, CCDC186, PPFIA2, CECR2, PACRG, NFASC, ASPHD2, CACFD1, DCDC2, ZNF391, ADAM19, DCLRE1C, NTN1, ANKRD66, ARRDC3, LIN9, BEX1, RCN3, XXYLT1, SLC26A8, GSC, SEPTIN3, ZNF644, CD247, MEGF10, ARSK, RECK, ERG28, DPYS, ISCU, FAM43B, ZNF667, CDHR5, PKIG, GLIS2, ADAMTS2, MARCKSL1, BLNK, ZDHHC3, UBA6, DEPDC5, MTHFD1L, CD4, VTN, SEPTIN5, UST, TRAF4, DOC2B, B3GALNT1, CUBN, DNAJB9, LGR5, GPD1L, CST7, MIGA1, PHETA2, RAX2, LAMP2, NMUR1, FOXP4, CMKLR1, IZUMO4, MSI2, GPR18, ITGB5, FAM209B, ACE2, HYLS1, PCBP4, GPR34, NOX1, ADA2, INTU, CPPED1, GRIN2C, SLC67A2, KBTBD12, SH2D2A, UBALD2, JMY, BAG2, SNX9, LRP8, RPS6KA5, TMC6, MTR, RAB19, SPATS2, METTL21A, KATNAL1, SYTL5, ZMYM2, NPC2, ATP6V1E2, MAP10, BTD, GLYATL3, DCX, ATOH8, PYGB, AFF2, NELL2, CPEB2, MCCC1, MAP3K13, DUSP22, CFB, RBM18, SLC25A53, SERHL2, PCDHGA6, FKBP7, CDSN, MASP2, SYP, TMEM98, BMI1, EYA1, PDRG1, ACP5, EFNA2, PLA2G10, IGSF8, ITCH, WDR17, HYAL1, FBXL22, JCHAIN, RAPGEFL1, FNDC3A, LDAH, SLC2A6, NRTN, OPTN, ZNF575, RAB36, BAIAP3, RALGAPA1, RAD54B, RWDD2A, THNSL2, SEMA4B, LMTK2, TRAM1, SLC38A12, UBE2J1, DNMBP, USP24, RETREG1, AP3M2, NFATC1, LMBRD2, UGGT2, C1QL4, VARS2, UROC1, TAF7L, SLC12A1, HMOX2, PRSS33, PNMA2, TP53BP2, BLM, CFAP92, C11orf52, HSPB6, CD3E, ZNRF3, ORMDL3, HELLS, WRN, NRP2, SERINC3, IFNAR2, RNF24, RUBCN, RIMBP2, PRIMPOL, B4GALT7, ITM2C, SLC1A4, COMMD3, CAPN7, CDR2, SPTBN2, PRPF40B, SLC25A41, SMO, ZFP62, NYNRIN, PRMT2IP, ARMCX4, ARHGEF19, ANTXR1, RND2, TMEM74, NES, SHQ1, DARS2, TCF3, BRMS1L, APLN, RUSF1, HACD3, C1QTNF1, MAP2K4, STOML1, SRPRA, DUSP7, HSP90B1, ONECUT2, CADM4, CCDC171, PROX2, XKR5, TRIM34, SLA2, VPS8, MGME1, KLHL25, TMC8, CPNE9, CATSPER2, CTDSPL, PVRIG, JAML, KBTBD11, CRYGS, S100PBP, PUS7, HAO2, PDE8A, PALS2, HMCES, ABHD1, SFMBT2, PITPNM2, PROCR, ZNF177, CLSPN, MID2, CD151, MAPKAPK2, GNE, MYCN, EEF1AKMT3, URB1, NYX, PPP2R3A, IL2RB, XKR8, KHDC4, LZTS3, OAF, ORC6, DNAJC12, COQ10A, GAPT, EDEM3, RHOD, SLC29A1, CDON, POLR3B, STON1, GAD2, MYB, SERINC5, THAP9, SUSD1, MSH6, F2RL2, INSRR, TMEM268, DNAJC22, ZNF239, ADAMTS12, PAQR5, NXF1, HACD1, TMTC2, ABTB1, CD8A, SDCBP2, ANKAR, FUT2, TDRD1, PACC1, GAL3ST4, RAD9B, CCDC66, PNRC1, CBFA2T2, KCNJ3, RAB23, PM20D2, UPF3B, GSDME, ABTB2, IRS1, SPTLC3, SHMT1, GNB5, SPDL1, CCSAP, NAB1, TUBG2, CAPSL, TMEM263, ZNF70, USP28, SYK, GVQW3, P4HA2, CC2D1A, SHMT2, TEX30, ZNF470, ACSS3, CACNA1D, MMP11, ABCA5, ZHX2, H2AC6, CD8B, SH3RF1, XBP1, GLP2R, TMEM109, CTNNA3, DNAAF9, DIS3L, ADNP2, PHLDB3, APBB1IP, SLC23A2, LRIG1, WWC3, INPP4A, PALM3, STAM, TMTC1, COXFA4L2, CASP10, MANF, LRRC20, LDOC1, COQ2, RTKN, SUOX, JAM3, WDR27, HAUS5, BLTP2, ZCWPW1, CLCN6, KCNJ9, SCML2, TEF, SELENBP1, ARL10, XPO4, ATG4D, NIF3L1, MLH3, TSPYL4, EMILIN1, MTX3, CAMK4, VEGFB, CLEC1B, PHF2, CEP164, PCDHGA4, GRIP1, TGM5, POMK, ARMC12, NEFH, NCR1, MSH5, TMEM131, GLT8D2, PIK3C2G, MYO18A, TMEM39A, TLE1, IFTAP, CSRP3, STAMBPL1, GRIK5, LYPD3, GADL1, TAGLN, TEX14, LARP6, FHIT, CA11, MTMR4, AFF3, C18orf54, CYB561A3, GPR155, NDFIP1, ITGA7, PALD1, AKR1D1, B3GNT9, ILDR2, GSTCD, SPCS1, TPPP, PPP1R14B, TIMM29, FGFR1, GLCCI1, SRP54, SLC44A3, CLSTN1, FARP1, CCDC50, SEPTIN11, MAP3K21, GRAMD1B, ARMCX6, XKRX, PRCD, APPL2, CCND2, INKA1, SNTA1, CDH8, PTPDC1, VWA2, TMEM80, PLPPR3, WSCD2, AGRP, NOVA1, CATSPER1, TCAF1, ALDH18A1, TMEM42, TESPA1, ZNF304, TLCD4, SULF1, OSBPL10, BNIP1, NUMBL, SLC38A1, PANK3, USP46, VSTM4, SOD1, PRSS50, EXTL3, TNFRSF21, PPIF, RRP8, FBXO48, RAB4A, CRYBA1, DENND5B, PTK2B, ROR2, GPRC5B, TTLL7, AIPL1, RAD17, DNTT, PLEKHA8, DLG3, WEE1, RFESD, TXNDC5, KLHL32, TMCC2, GOLM1, PDE6H, TCF4, FYB1, KCNQ5, TTC21A, TLR3, GP9, OXR1, TP53I13, PTCRA, ZWINT, SLC16A2, C9orf78, RAB5IF, ARHGAP33, PCYOX1, PLPP5, PTPRF, C3, MYO1B, GPR75, MOXD1, MAPK10, TBXA2R, MCF2L2, RAB3C, KCNJ14, TTC7B, SH2D4B, RBM20, RCVRN, SLC35D4, CAVIN1, PDGFRB, RTTN, NMNAT2, ERLEC1, HELQ, HFM1, RASAL2, KIFC1, MDFIC, DISP2, RAG1, TRAM2, ATP13A3, TRHDE, EPHA4, SLC15A4, TMEM184A, LPGAT1, ENTPD6, NEB, ARHGAP20, LRP12, YPEL1, NRBP2, DDX25, PTGER2, IPO4, CNTFR, TAF5L, PPCDC, ERN1, GPR174, HSF5, RAB22A, C6orf15, HS3ST3B1, ATP6V0A1, TSR3, TRIM2, GUCA1B, GJC3, RET, UNC93B1, SUFU, METTL21C, HSPA13, CHD9, MMP17, XCL1, TMEM116, ANKLE1, IL33R, ZFYVE26, XRCC2, BCL11A, SLC5A1, SLC46A3, RUNDC3B, CBX4, BSN, FHL3, MAN2A1, SIDT2, ICOS, PUS3, ZFP30, SORBS3, BHLHA15, LRRC69, GAS7, ARMCX3, RNFT2, C5, LMAN1, TMEM214, ABCA13, SFMBT1, LIN37, ELAVL4, RNLS, SCT, PDGFC, CYTH3, SLC1A2, RUBCNL, OBSCN, ABCC2, NAPB, CRELD2, HDAC3, PATL2, ATOSA, MGAT1, PARP1, DCBLD2, SURF4, CCDC122, EDEM2, CPT1B, EPHB2, PPT2, JAG1, ATP13A1, LMO7, ADCY2, OTOGL, SNX29, TSPAN3, UBE2O, TAC1, SPTBN1, SPCS2, DDR1, EFNA1, MARVELD2, MED17, LAMC1, DST, PARD3B, SGCB, MCPH1, SLC7A5, RABGAP1L, SLC12A6, SLC38A5, SLC27A1, FSD2, ZSWIM7, RMND5A, LHFPL5, EIF4E3, PCGF2, TCF12, MAPRE2, FRRS1, ANKZF1, APMAP, MACROD2, HM13, SLC37A3, MEIS1, ZC3H12C, ADAR, TES, ARMH1, RBMS2, GPR45, TENM2, KIAA1217, ATP13A2, TMEM253, BLCAP, SLITRK5, ARHGEF26, DACT1, INSR, SLC12A4, KAT2A, NPY, STX7, TOPAZ1, FANCB, EMG1, SKP2, GPR162, ARHGAP21, PPM1F, ANGPT2, KCNK5, PJVK, LGI4, GPR12, CTSS, RHEB, EPB41L5, SORT1, CTSK, PC, NEGR1, ADORA1, CELSR3, ACAA1, TSPAN9, TFAP4, CSTF1, COX6A2, PXDN, ATP2A1, RTN2, ZDHHC4, CALHM6, PRF1, PAPSS2, SHPRH, RUFY2, CDIP1, ANKRD29, CENPL, ADGRL1, PDCD4, PIGW, SEC63, MTERF2, NRXN1, SLC25A38, PRDX2, TXNDC11, OSBPL5, RNF157, AMMECR1, SAP30BP, CTC1, IFNAR1, SERPINI1, KLHL21, FRS3, NIPAL4, NIBAN3, ZDHHC9, GKAP1, SRPRB, REXO2, PTPRK, FOXRED1, YPEL2, ADRB1, SNX7, EFR3B, BNC2, SDC1, STT3A, ABHD15, FEN1, GAS2, ATP6V1C1, ARNT, LRRIQ3, CNP, PRDX4, GUCY2D, ENTPD5, CCSER1, RAD51, CCR5, SLC25A32, VEGFD, NXPH3, DUSP14, CNPY4, GORASP1, PKD1L2, SLC23A1, IMPDH1, FIG4, WNT10A, TPM2, ST6GALNAC4, DSC2, ARHGEF10, RAG2, CCDC181, BST1, CCDC78, TOP3B, SLAMF1, GNAT3, CST3, PLEKHA1, TNF, TMED3, ZNF518A, TNRC6C, CD84, MANEAL, NPR2, FASTKD2, MGP, FRYL, KCNAB1, ALG9, DNASE1L1, GATA1, SEC61A1, DSE, ACOT12, CFAP126, ADAMTS14, ZNF544, PRKN, PIGK, FER, PAK6, RAB26, SKAP1, BCL7A, SPDYC, PLIN2, NLRP5, ZNF704, INPP5F, ABCB10, PTPRA, MTRF1, RTBDN, SYNC, PHC1, GPSM2, ABLIM1, LETM2, CELF4, VPREB3, PLEKHH2, UXS1, SGCA, GPC2, DNAJC28, BSPH1, ASB1, USPL1, FBXO32, B4GALT1, PDE7A, STAG3, NIPSNAP3B, DDX52, SPATS2L, PODXL2, KIF23, CDO1, TARBP1, FANCD2, SLC4A5, CCR9, CCDC73, FBXO39, PPFIA4, RGS1, GUCY1B1, SLC33A1, AFMID, SIT1
Column: Table2.xlsx-Supp_Fig_7C-D_Baillou_et_al-Unnamed_9

Genes (1178): ARHGEF10, SLC33A1, HSD3B1, OSBPL10, SGCA, IFNAR1, SDCBP2, FLRT1, DMD, RAD17, SH2D2A, BICC1, USP46, RAD54B, SLC23A2, GLCE, NRP1, EXPH5, TUBG2, PCBP4, SFMBT2, BTD, PAK6, ERLEC1, ZNF543, TMTC2, DUSP14, RNFT1, IFNW1, GNAT3, MSH5, ZNF77, RAB36, RTTN, MID2, GJC3, HELQ, MANEAL, PIEZO2, DCX, POLR3B, TMEM116, JMY, RHOD, PACC1, ZNF606, ZNF177, TRAF4, MYCN, PLA2G10, KIF13B, ARHGEF17, MICAL2, TTLL13, GUCY1A1, AMY2B, LZTS1, METTL21C, CCDC78, SPTBN2, RTBDN, CST7, CCDC171, DUSP22, EMG1, MLH3, COQ10A, DLG3, NCR1, CCDC66, RMND5A, USPL1, ZNF619, ZNF470, TTC7A, GKAP1, PKD1L2, CHD7, MCF2L2, CD151, ZNF544, ARMC12, RTKN, MAP3K21, ZC3H12C, SLC25A41, PPFIA4, IPO4, NXPH3, HDGF, SNX29, ZDHHC14, SRP54, CTU1, TCEAL4, CDHR5, PM20D1, DSC2, INKA1, CHD5, ANKLE1, SLC2A11, GPR75, RHBDF2, PLEKHA8, UNC93B1, EPB41L5, LPCAT3, COL27A1, CAPSL, TAF5L, C18orf54, ANGPT2, DCLRE1C, GP9, SYNRG, TEX14, SGCB, TAC1, ADGRB2, GPC2, F2RL2, ORMDL3, ABCA5, B4GALT1, ABRA, PPCDC, ANTXR1, ADAMTS2, HELLS, DEFB103A, LAMC1, ADORA1, CC2D1A, ATP6V1C1, AMIGO2, FLVCR1, CNTROB, NAPB, RASAL2, ADAMTS14, ARRDC3, IL33R, SLC12A1, GAD2, YY2, RAB23, RAB19, ADAR, PTPRF, PXMP4, RFX4, ZNF239, ARL10, BLM, LARP6, ARHGAP21, THNSL2, NYNRIN, KATNAL1, EFR3B, ZNF572, IQCK, TSR3, SLC5A1, CDH8, C1orf105, SNX9, KIF23, ASB5, SYTL5, SUCO, KIAA1217, USP24, CNP, ACSS3, OR51E1, LMTK2, PRDX2, SLC39A14, SLC29A1, SEPTIN11, DNAJC12, PPT2, TMEM74, ENTPD5, TMEM235, KCNK5, GATA1, STARD13, CDSN, FHIT, ZNF391, DEPDC5, SOD1, FRS3, TESPA1, SMARCAD1, SYP, SEC61A1, SPCS1, LRP8, GPRC5B, SFMBT1, REXO2, CENPL, TMEM59, SPTBN1, UBE2J1, SH2D4A, SLA2, INTU, NDC1, OGFRL1, TXNDC5, JAML, NOVA1, C16orf90, CAVIN1, PYGB, ANKRD52, CD8A, PHC1, MMP11, KIF1B, TOPAZ1, ZDHHC3, TMEM42, SPDL1, C1QL4, AKTIP, HAO2, EDEM2, AFMID, EFNA2, PATL2, MBLAC1, TMC6, SEC63, PTPRD, PNMA2, CLEC1B, APMAP, CBX4, RHOBTB1, NELL2, CPT1B, SORT1, FANCD2, SKAP1, GSTM3, BAG2, HSP90B1, CRYBB1, GTF2IRD2B, ARNT, TAF7L, NMNAT2, PRCD, ZNRF3, SLC23A1, IL2RB, FYCO1, NLRP2, FRMPD1, FGFR1, ITM2C, PPAT, LMAN1, FBXL12, KHDC4, GPR45, NPC1L1, PROCR, CD4, PCDHGA4, MCFD2, C6orf15, MCCC1, PPIF, ELAVL4, ABLIM1, RTN2, VPREB1, LAMA3, TSPYL4, SV2A, RET, AGRP, CBFA2T2, MARVELD2, PTK2B, DERL3, CREB3L2, ZNF16, PCSK1, RAPGEFL1, SPATS2L, PRPF40B, LMO7, FIG4, PCDHGA6, FAM186B, CAMK4, CRACD, MCPH1, CFAP92, GPD1L, HECW2, GSC, RALGAPA1, PDXP, FKBP1A, CRYGS, SMN1, FPGT, VTN, ILDR2, KCNJ9, DENND4B, CYGB, NEGR1, WWC3, LMBRD2, ZNF226, DSC3, ANKRD12, RRP8, B3GNT9, CASP10, TIPIN, CCDC73, RNF157, B3GALNT2, MTRF1, GADL1, ADNP2, HSPB6, RAB3C, NPY, METTL21A, ARSK, ZSCAN21, GAL3ST4, BLTP2, FYB1, FAM209B, MEGF10, CAND2, ABHD15, VPS8, SLC26A8, TBC1D9B, NLRP5, SAP30BP, SELENOW, GNAZ, DARS2, APBB1IP, SLC25A32, OPTN, FBXO48, LY9, ONECUT2, RCN3, SERHL2, NAB1, PTPRA, TMEM44, MASP2, SLC12A4, DNAAF9, CNTFR, CLSTN1, MED30, CST3, TAGLN, XBP1, MEIG1, CA11, TTPAL, LDOC1, RRBP1, TNFRSF21, GPR68, SUFU, SNPH, FAM149A, PRIMPOL, SMO, TMEM263, HFM1, LTB, ZFP62, ZNF667, TMTC1, SIT1, TXNDC11, PXDN, UXS1, ABCA13, SHMT2, SKP2, TCF12, DUSP7, B3GLCT, YPEL1, PAPSS2, NUMBL, RAB5IF, APLN, SLITRK5, MAPRE2, ADGRL1, CDR2, TMSB15C, CYB561A3, SORBS3, SLC46A3, SLC25A53, RND2, ALG9, RHEB, INTS7, E2F2, INSRR, ARHGAP27, GAPT, SLC44A3, RAD9B, VARS2, BMI1, VSTM4, CADM4, WASF3, IRAG2, ROR2, MOXD1, SHQ1, CCR5, OSBPL5, PAQR5, KBTBD11, CCDC181, AKAP6, RUNDC3B, RPN2, POMK, BTAF1, TENM2, MTR, SNX7, HMOX2, MKI67, MIGA1, DHODH, SEPTIN5, ZHX2, INSR, DUSP15, HSBP1, TRIM22, RAB26, PALS2, PIK3C2G, B3GALNT1, FRRS1, SPATA13, C5, STON1, P4HA2, KNSTRN, COMMD3, STT3A, ARMH1, ABCB10, GPR155, NRBP2, MYB, LRRN2, ADRB1, GCNT7, MPL, SLC4A4, ADAMTS6, RSRP1, MISP3, BTN2A2, ZNF304, ANK2, GSTCD, KCNJ3, DSP, GNE, ENC1, OAF, PDE7A, PTPDC1, PRSS12, WNT10A, TP53I13, SHPRH, NPC2, CHD9, CUBN, UBA6, LRRIQ3, WASF1, CYTH3, DDHD2, GCKR, FUT2, NIPSNAP3B, TMEM80, OTOGL, ZNF518A, CCDC186, PKIG, RGS1, C3, C3orf18, KLHL25, UBALD2, FSD2, LIN9, AXIN2, NEB, ORMDL1, PROX2, MAP10, IL27RA, PRKN, ARHGEF25, PHLDB3, GLP2R, BEND7, WSCD2, ZFP69B, NXF1, C16orf96, IFNAR2, CPPED1, KIAA1671, CCND2, GSDME, ELMO3, PDRG1, MMP17, NFXL1, ATP13A1, KCNQ5, RAG1, CLEC20A, HM13, SPTLC3, MGME1, CELF4, SLC25A38, CDON, RTN3, NANP, NRP2, TMEM109, ARPP21, GLIS2, ZDHHC9, RPS6KA5, AMMECR1, CLSPN, TTC21A, SUOX, ATOH8, AP3M2, FHL3, DCBLD2, BNC2, HACD1, RAX2, TMEM39A, NLRC3, SIDT2, RAB4A, USP28, ORC6, FRYL, ACE2, VEGFB, GRIK5, SFTPB, VPREB3, XKRX, BEX4, PLEKHA1, UBE2O, B4GALT7, PLPP5, ADAM19, TAFA2, DPYS, EMILIN1, CRYBA1, NES, EPHB2, LPGAT1, C9orf78, GVQW3, IZUMO4, MAP1A, LRRC20, ZMYM5, ATP13A3, IFNA5, CD247, SLAMF1, CFAP20DC, PIAS3, ANKRD29, SLC44A2, PDZD2, ANOS1, XRCC2, JAZF1, TOP3B, KCNJ14, JAM3, RIMBP2, MARCKSL1, CATSPER1, BRME1, BRMS1L, CSAD, LILRA6, HACD3, IQCB1, MTX3, RUSF1, BLNK, PARP1, ABTB2, ARL4A, AIPL1, DNA2, FNDC3A, TMEM268, TLR9, DST, NIBAN3, CCDC28A, ZSWIM7, TUBD1, PPM1F, IMPDH1, SERPINI1, EPPK1, PHF2, STK24, GNPTAB, CNPY4, HYAL1, BCL11A, LRIG1, RNF24, CNN3, FBXO39, RAB22A, TDRD1, CD93, TPM2, ZNF684, STOML1, CD36, RBM18, STX1B, TAS2R1, VSTM5, ABCC2, SLC1A4, SLC50A1, NOX1, SLC27A1, IGSF8, CCDC88B, ITGA7, MRNIP, ASB1, STAG3, AGBL4, TEF, ISCU, RAG2, TVP23B, ADCY2, HIRA, MYO10, TEX30, DENND5B, BNIP1, FKBP14, RECK, CLCN6, SMIM5, TLCD4, OSGEPL1, VWA2, ATOSA, ARHGEF26, ADAMTS12, TMEM248, ALG6, ZFP30, MAPK10, SDC1, PKP2, THAP9, SYT14, CPNE9, PCYOX1, HIP1, SH3RF1, SCML2, TMCC2, PDGFC, PC, RUFY2, SLC38A5, TOR1B, PGM3, MAPKAPK2, GLYATL3, GNB5, HSF5, STAM, CD8B, MTMR4, GAS7, PLPPR3, ATG4D, NRTN, PALM3, PARD3B, HAUS5, PITPNM2, NFATC1, ATP13A2, RPA3, TRIM2, MANF, SLC13A5, CCR9, KALRN, PALB2, TRHDE, VEGFD, PPP2R3A, SNTA1, DTX1, LHFPL6, PCED1B, ENTPD6, CTC1, XKR8, H2AC11, TGM5, NR6A1, GPSM2, INTS2, APPL2, ACOT12, INPP4A, BHLHA15, PPP1R14B, BSPH1, LDAH, SHMT1, ATP8A1, URB1, EIF4E3, DIS3L, SRPK3, PANK3, CSRP3, STAP1, NPLOC4, KCTD17, GUCA1B, STKLD1, GRAMD1B, CMKLR1, TPPP, NDFIP1, NUPR1, TRAM2, FAM43B, UST, DNAJB9, ST6GALNAC4, DAPK1, TMEM98, TCF4, SRPRB, BIRC5, WDR27, LIN37, UGCG, OSTN, LYPD3, CATSPER2, CDNF, DOCK1, PRSS33, JADE3, METTL4, PDCD4, ABTB1, SLC35D4, AVP, CTSK, CCSER1, ANKZF1, SLC1A2, JAG1, GLCCI1, FASTKD2, CMA1, TASL, SPCS2, GRIP1, PROX1, CDIP1, HSPA13, AOAH, ARHGAP20, C11orf52, PUS3, TSPAN3, MTERF2, MED17, PRMT2IP, BAIAP3, SLC4A11, SLC15A4, COXFA4L2, SLC2A6, DSE, PRIM2, CTSS, XXYLT1, PLIN2, ZCWPW1, KLHL21, ACOX2, MCM2, ANKRD66, RCVRN, MTHFD2, SLC37A3, PCGF2, TMEM184A, ZNF630, ADA2, CTDSPL, RABGAP1L, RBMS2, TES, ATP6V0A1, PDGFRB, GSTM4, KIFC1, DCDC2, XCL1, ZNF862, TBXA2R, ATP2A1, SLC30A7, CACFD1, ATP6V1E2, C1QTNF1, TMED3, AFF3, SCAMP3, BLCAP, BTBD3, HSF2BP, ACAA1, PACRG, JCHAIN, PDE6H, MTUS2, CALHM6, FBRSL1, NIPAL4, ANKRD46, NRXN1, SEPTIN3, NXPH4, TNNI3K, BNIP3L, MGAT5, GABRR1, SRPRA, SLC12A6, LETM2, PNRC1, ALDH18A1, UPF3B, FOXRED1, PTPRK, ERN1, SLAMF6, EPHA4, CRELD2, HDAC3, DUSP5, AKR1D1, GPR18, HS3ST3B1, NPR2, LGI4, PODXL2, PLEKHH2, MGP, HYLS1, CCDC122, RAD51, SULF1, SACK1C, TLE1, GPR174, MSI2, CDH2, DNTT, NEFH, EFNA1, PRSS50, TCAF1, FAM110B, EYA1, S100PBP, DNASE1L1, DISP2, BASP1, TNF, CACNA1D, PPFIA2, NTN1, ARHGAP33, RFESD, ZNF644, SUSD1, UGGT2, CFB, TTLL7, PTCRA, DDX52, TMC8, THSD1, MGAT1, FANCB, TMEM214, SELENBP1, FOXP4, WEE1, HGSNAT, ZCCHC18, SLC16A2, INPP5F, IRS1, TFAP4, ZGRF1, ABHD1, SCT, STX7, CECR2, BST1, GPR34, NUCB2, TMOD1, ZMYM2, ZFYVE26, TIMM29, FBXO32, NIF3L1, MAN2A1, XKR5, CSTF1, TMEM253, ITCH, MTHFD1L, CEP164, MYO1B, MDFIC, PIGK, GPR52, XPO4, TARBP1, LRP12, DNAH11, CACNA1A, ABHD3, RBM20, CD84, CCSAP, DOC2B, PM20D2, ANKAR, CSGALNACT1, PJVK, GUCY2D, RUBCNL, TLR3, MYO18A, STAMBPL1, RETREG1, ZNF70, CD3E, OXR1, PRF1, ARMCX3, ZNF586, SYNC, SERINC3, DACT1, ACP5, GLT8D2, CCDC50, TMEM119, SLC4A5, IGLL1, ARMCX6, DNMBP, KBTBD12, EIF2AK3, ERG28, KAT2A, CPEB2, SH2D4B, ARMCX4, FER, MED26, SLC38A12, COX6A2, ZNF704, RPP40, SLC19A1, GPR12, RWDD2A, MYL5, EFNA3, BEX1, CFAP126, FBXL22, GNL3, FEN1, TRIM34, IL31, FBN1, SEMA4B, CTNNA3, SLC7A5, PRXL2A, GRIN2C, MYOG, LAMP2, PALD1, ASPHD2, CHAC1, ADCY10, KCNAB1, UROC1, ZNF575, RASAL1, HMCES, CYTH4, FAM114A1, TSPAN9, PHETA2, MAP2K4, ZNF808, MSH6, NMUR1, PVRIG, SLC25A23, LRRC69, BCL7A, NNAT, ZWINT, PIGW, AFF2, TMCO4, MMD, H2AC6, DNAJC28, ARL14EP, SLC67A2, XDH, DNAJC22, PHC2, EXTL3, LZTS3, ZNF548, COBLL1, PDE8A, CELSR3, ICOS, SERINC5, DDX25, RNFT2, BCR, TMEM131, EPS8, COQ2, SV2B, TNRC6C, EPS8L2, YPEL2, IL7R, FARP1, PTGER2, MACROD2, TCF3, KIAA2012, LHFPL5, CDCA7L, TP53BP2, RNLS, TRAM1, WDR17, DDR1, FRY, OBSCN, PUS7, PRDX4, IFTAP, ZBTB8A, EDEM3, MFAP2, ZNF568, ITGB5, ZDHHC4, TTC7B, NFASC, FKBP7, ZNF195, CDO1, NYX, EEF1AKMT3, MAP3K13, MCOLN2, KIAA1549L, GCNT2, CAPN7, ERO1B, PRDM4, ZNF677, ZNF835, TBC1D12, BSN, SURF4, GUCY1B1, RUBCN, ARHGEF19, WRN, C1orf162, VASH2, GORASP1, SPDYC, LGR5, CLRN3, GOLM1, KLHL32, SPATS2, KIAA1958, MEIS1, TRAPPC14, SLC38A1, GAS2, GPR162, SYK
Column: Table2.xlsx-Supp_Fig_7C-D_Baillou_et_al-Unnamed_10

Paper: PMC12606228 (part 8 of 13)
